Paper: PMC11010632
Gene lists read by software from the paper's tables and supplementary files (Rummagene). Names were converted to human gene symbols, whatever the organism studied; row order is not kept.

Column: main.nxml-Table_2-Related_genes
Genes (14): RPL11, RPL26, RPS27A, RPS24, RPS26, RPS15, RPL35A, RPS7, RPL5, RPS19, RPL36, RPS10, RPS17, HYCC1

Column: mmc1.docx-0-Ribosomopathy_gene
Genes (25): RPS26, POLR1C, DKC1, RPL35A, RPL5, RPL11, DHX37, RPS20, EFL1, ZNHIT3, SBDS, TCOF1, RPS17, RPS24, NOL11, LTV1, RPS19, RBM28, RPS23, RPS10, EMG1, RPSA, RPS7, POLR1D, BMS1

Column: mmc1.docx-1-Related_genes
Genes (10): RPS14, POLR1C, DNAJC21, TERT, TCOF1, POLR1D, SBDS, EFL1, DKC1, PARN

Column: mmc1.docx-2-Related_genes
Genes (12): RBM28, UTP4, LTV1, RPSA, ZNHIT3, RPS20, EMG1, NOL11, DHX37, RPL10, BMS1, RPS23
